Paper: PMC6760934
Source: Rummagene, which extracts columns of genes from supplementary tables. Genes are given as human symbols even where the study used another organism, and not in the table's order.

Column: aax2166_Tables_S1_to_S3.xlsx-Table_S2-Table_S2_Validation_result_of_selected_RNA-binding_targets
Caption: Table S1
Genes (26): SNAP25, DSCAM, NCKAP1, AUTS2, SETBP1, TNRC6B, STXBP1, TCF4, USP9X, SYNGAP1, KDM5B, FGFR2, SCN8A, GNAS, ATXN1, CTNNB1, PTEN, TUBA1A, DYRK1A, YWHAE, ATP2A2, GRIN2B, GRIA1, HUWE1, SYP, EIF4G2

Column: aax2166_Tables_S1_to_S3.xlsx-Table_S3-Unnamed_2
Caption: Table S1
Genes (172): RPS29, TPR, TM9SF3, CAMTA1, CD47, STXBP1, MT-ND4, GPM6B, RAPGEF4, NCAPD2, EGFL7, TTN, DOCK3, FGFR2, KCNQ1, LMTK1, PPM1H, MT-ATP8, ATG3, MYCBP2, MAPK1, PLXDC1, ATP2A2, HDAC1, RPS12, MAP2, PCDHA4, ATP6V1G2, AP5M1, PLP1, ATP1A3, YWHAE, CUX2, ATP1B2, CPE, RPL4, DLK2, KIF3B, TNIP1, DLK1, HSP90AB1, TSPAN9, SULF1, UBE2Z, ADCY1, RPL3, MT-CYB, EML2, NUCLEOLIN, GRB14, ATP1B1, ARSJ, SPARCL1, USP9X, TMEM156, SCD5, EIF4A2, MT-ND2, NPM1, PTPRD, SLC17A8, CCDC30, MT-ND5, DLGAP1, ZRANB2, PLCH2, HDLBP, PLXNA4, MOBP, SENP5, CRIP3, SSR4, CALM2, SLC1A2, OTOG, CABIN1, MAPKBP1, ITPR3, DYNC2H1, WDR82, MT-CO1, PGM2L1, GABBR1, TANGO2, GAB2, BBOX1, NBEA, ATXN1, UBTF, IMPG1, RPL38, GLUL, HS6ST3, AGAP2, MCPH1, ATP6V0C, MRFAP1, EVL, ANKS1B, GRIN2B, GPC1, RAB28, EPB41, MRPS25, QKI, CAMK2N1, CLDN11, KIF5C, SNAP25, TMEM117, KIF5A, SYDE2, FNBP1, RTN3, RPS8, NDRG4, CAMK2A, TUBA1A, GPM6A, FAT3, NAV2, F10, ALKBH1, EMILIN2, CERKL, LSAMP, AKAP6, HUWE1, CIT, PRRC2B, BAG4, PKIA, EDRF1, ITGA6, ACTR2, PTN, HOXB8, CALM1, DENND5A, IL10RA, MT-ND1, GRIA1, SYP, PDZD2, SLC24A2, ZNF106, PRKCB, ENTREP2, HSP90AA1, DST, MBP, PSD3, ITM2B, ZBTB40, CTNNB1, LRP1B, GPC6, CREB3L2, GNAS, HECW2, SPARC, SNRPN, DRD5, KATNAL1, SH2D5, TCF4, EPHB4, RPL13A, EIF3G, EIF4G2, TTR, L2HGDH
